Paper: PMC8804563
Gene lists read by software from the paper's tables and supplementary files (Rummagene). Names were converted to human gene symbols, whatever the organism studied; row order is not kept.

Column: 2020_265991_DOBSON_SUPPL.pdf-1-Unnamed_2
Genes (10): CBL DNMT3A GNB1 JAK2 PPM1D SF3B1 SRSF2 TET2 TP53 U2AF1
